Paper: PMC8075301
Source: Rummagene, which extracts columns of genes from supplementary tables. Genes are given as human symbols even where the study used another organism, and not in the table's order.

Column: v1.xml-Table_4-Gene1_SNP1
Genes (5): APC, C6orf15, CA8, FGFR2, FRMD4A

Column: v1.xml-Table_4-Gene_2_SNP2
Genes (5): BUB3, FGFR2, FRMD4A, HCN1, NTSR1
